Paper: PMC11749665 (part 8 of 8)
Source: Rummagene, which extracts columns of genes from supplementary tables. Genes are given as human symbols even where the study used another organism, and not in the table's order.

Column: lnac037_suppl_Supplementary_Table_S3.xlsx-scMarker-Fibroblast_CXCL8_high
Genes (1587): AADAC, ABCA1, ABCG1, ABHD17B, ABHD5, ABI1, ABI3BP, ABL1, ABL2, ABRACL, ABTB2, ACAT2, ACER3, ACKR3, ACLY, ACSL1, ACSL3, ACSL4, ADAM17, ADAMTS1, ADAMTS15, ADAMTS3, ADAMTS4, ADGRG3, ADM, ADNP2, ADORA2B, ADRA2A, AEN, AFF4, AGFG1, AGO2, AHCYL1, AHR, AHSA1, AK6, AKAP12, AKIRIN1, AKIRIN2, AKR1C1, AKR1C2, AKR1C3, ALAS1, ALDH1A2, ALDH1A3, ALG13, ALKAL2, ALKBH5, ALOX5AP, AMD1, AMMECR1L, AMOTL1, ANGPTL4, ANK2, ANKH, ANKLE2, ANKRD28, ANKRD33B, ANKRD9, ANO6, ANXA1, ANXA2, ANXA5, AOPEP, AP1AR, APCDD1L, APOC1, APOD, APOE, APOL1, APOL6, AQP3, AQP9, ARAP2, ARC, ARF4, ARF6, ARFGAP3, ARHGAP21, ARID5B, ARIH1, ARL13B, ARL4A, ARL4C, ARL4D, ARL5B, ARL8B, ARPC5L, ARRDC4, ARSJ, ASAP1, ASCC3, ASNSD1, ASPN, ASXL1, ATF1, ATF4, ATF7IP2, ATG101, ATP13A3, ATP1A1, ATP1B3, ATP2A2, ATP2B1, ATP5F1E, ATP5MG, ATP5MGL, ATP5MK, ATP5PD, ATP6V0D1, ATP6V0E1, ATP6V1B2, ATP6V1C1, ATP8B2, ATXN1, ATXN1L, ATXN7, B2M, B4GALT1, B4GALT5, BACH1, BAG1, BAG3, BAIAP2, BASP1, BATF3, BAZ1A, BCCIP, BCL2A1, BCL2L11, BCL6, BDKRB1, BDKRB2, BDNF, BEST1, BHLHE22, BHLHE40, BHLHE41, BID, BIRC2, BIRC3, BLOC1S2, BLOC1S6, BLTP3B, BMAL2, BMERB1, BMP2, BMP2K, BMP6, BPGM, BPI, BPNT2, BRAF, BRIX1, BTAF1, BTBD7, BTG1, BTG3, BYSL, BZW1, BZW2, C11orf96, C17orf58, C1QBP, C1R, C1S, C1orf54, C2, C2orf66, C3, C3AR1, C3orf52, C5AR1, C7, CA13, CACNB4, CACYBP, CAMK2N1, CAMSAP2, CAMTA1, CAMTA2, CARD16, CARD6, CASP4, CAST, CAV1, CBARP, CBLB, CBX4, CCDC47, CCDC59, CCDC71L, CCK, CCL11, CCL18, CCL2, CCL20, CCL21, CCL26, CCL3, CCL3L3, CCL4, CCL4L2, CCL7, CCNJ, CCNT1, CCNYL1, CCT2, CCT5, CD200, CD40, CD44, CD53, CD55, CD58, CD59, CD63, CD70, CD74, CD83, CD86, CD9, CDA, CDC27, CDC37, CDC42SE1, CDH19, CDIP1, CDK17, CDKN1A, CDKN2A, CDKN2B, CDR2, CDV3, CEBPB, CEBPG, CEBPZ, CEMIP2, CENPW, CFD, CFH, CFI, CFL1, CFLAR, CHD1, CHIC2, CHKA, CHMP1B, CHMP2B, CHMP4B, CHORDC1, CHRDL1, CHST11, CHST15, CHST7, CHSY1, CILP, CKS2, CLCF1, CLDND1, CLEC2B, CLEC3B, CLIC2, CLIC4, CLINT1, CLIP1, CLMP, CLP1, CLU, CMC2, CMTM2, CNBP, CNIH1, CNKSR3, CNN1, CNOT1, CNOT9, CNST, COQ10B, COTL1, COX16, COX17, COX19, COX6B1, COX6C, COX7A2, COX7B, COX7C, COXFA4, COXFA4L3, CPA3, CPEB2, CPEB4, CPNE8, CPSF6, CRABP2, CREB5, CREG1, CREM, CRTAM, CRY1, CRYM, CSF1, CSF2, CSF3R, CSGALNACT2, CSRNP1, CSRP1, CST2, CST3, CSTA, CSTB, CTH, CTNNAL1, CTSL, CTSS, CUL3, CXCL1, CXCL10, CXCL14, CXCL2, CXCL3, CXCL5, CXCL6, CXCL8, CXCL9, CXCR4, CYCS, CYLD, CYP1B1, CYP26B1, CYP4F12, CYSTM1, CYTH1, DACT1, DCAF13, DCBLD2, DCN, DCUN1D5, DDX10, DDX18, DDX21, DDX3X, DDX3Y, DDX5, DENND4A, DENND5A, DHX15, DIMT1, DIO2, DIPK2A, DIRAS3, DIS3, DKC1, DNAJA1, DNAJA4, DNAJB1, DNAJB11, DNAJB6, DNAJB9, DNAJC2, DNER, DNTTIP2, DOCK10, DOK3, DOK5, DOT1L, DPH3, DPM1, DPT, DPYS, DRAM1, DRAP1, DTX1, DUSP10, DUSP14, DUSP16, DUSP4, DUSP5, DYRK3, E2F3, E2F6, EAF1, EBNA1BP2, ECM1, ECM2, ECPAS, EDN1, EEF1B2, EEF1E1, EFEMP1, EFHD2, EFNB2, EGFLAM, EGLN1, EGLN3, EGR2, EGR3, EID3, EIF1, EIF1AX, EIF1B, EIF2AK3, EIF2S1, EIF3A, EIF3J, EIF4A3, EIF4E, EIF4G2, EIF4H, EIF5A, EIF5A2, EIF5AL1, EIF5B, ELAPOR2, ELF1, ELL, ELL2, ELOC, ELOVL5, ELOVL7, EMD, EMP1, EMP3, ENO1, ENPEP, ENY2, EOGT, EPAS1, EPB41L3, EPOP, EREG, ERF, ERN1, ERO1B, ERRFI1, ESYT2, ETF1, ETHE1, ETNK1, ETS1, ETS2, ETV3, EZH2, F3, FABP3, FAM107B, FAM171B, FAM177B, FAM180A, FAM241A, FAM43B, FAP, FAS, FAT1, FAU, FBLN1, FBXO11, FBXO30, FCAR, FCER1G, FDCSP, FEM1C, FERMT2, FGF10, FGF18, FGF2, FGF7, FGFR1, FGFR1OP2, FGFRL1, FGL2, FHOD1, FILIP1L, FJX1, FKBP1A, FKBP4, FLNC, FLVCR1, FNDC3A, FNDC4, FNIP2, FOSB, FOSL1, FOSL2, FOXC1, FOXC2, FOXF1, FOXK2, FPR1, FPR2, FRG1, FRMD4B, FST, FTH1, FTL, FUNDC2, FURIN, FZD10, FZD8, G0S2, G3BP1, GABARAPL1, GABPB1, GADD45A, GAL, GALNT13, GAN, GASK1B, GATAD2A, GBE1, GCH1, GCLC, GCLM, GCNA, GCNT4, GEM, GFPT2, GJA1, GJB2, GLA, GLIPR1, GLIS2, GLIS3, GLRX, GLRX2, GLRX3, GLS, GMFB, GNG5, GNL2, GNL3, GNPNAT1, GPAT3, GPATCH4, GPBP1, GPC1, GPD2, GPNMB, GPR137B, GPR65, GPRC5A, GRPEL1, GSN, GSPT1, GTF3C4, GTPBP4, H2AZ1, HAPSTR1, HAS1, HAS2, HBEGF, HBP1, HCAR2, HCAR3, HDGF, HECA, HECTD2, HERC4, HGF, HIC1, HIF1A, HIGD1A, HIPK2, HIPK3, HIRA, HIVEP1, HIVEP2, HIVEP3, HK2, HLA-B, HLA-DMA, HLA-DPA1, HLA-DQA1, HLA-DRA, HLA-DRB1, HLA-E, HMGA1, HMOX1, HNRNPA2B1, HNRNPAB, HNRNPC, HNRNPF, HNRNPH1, HNRNPH3, HNRNPU, HOMER1, HPRT1, HPSE, HRH1, HSD11B1, HSP90AA1, HSP90AB1, HSPA1A, HSPA1B, HSPA4, HSPA4L, HSPA5, HSPA6, HSPA8, HSPA9, HSPB8, HSPD1, HSPE1, HSPH1, HTATIP2, HTRA3, HYCC1, ICAM1, ICAM4, ID2, ID4, IDI1, IER3, IER5, IFI16, IFI27, IFITM1, IFITM2, IFITM3, IGFBP1, IGFBP3, IGFBP4, IGFBP6, IGFBP7, IL10, IL11, IL13, IL13RA2, IL18R1, IL1A, IL1B, IL1R1, IL1RN, IL24, IL32, IL33, IL33R, IL36R, IL6, IL6R, IL6ST, INHBA, INO80C, INPP1, INSIG1, INTS2, IPMK, IPO5, IPO7, IRAK2, IRF1, IRF8, ISCA1, ISG20, ISG20L2, ISM1, ITGAV, ITGAX, ITGB1, ITPRIP, IVNS1ABP, JARID2, JMJD1C, JOSD1, JPH1, JUND, KAZN, KBTBD2, KCMF1, KCNE4, KCNK1, KCTD5, KCTD9, KDM6B, KDM7A, KHDC4, KHDRBS3, KIAA0513, KIAA1217, KIF13B, KIF1B, KIF21A, KIF9, KIFBP, KITLG, KLF3, KLF4, KLF5, KLF6, KLF9, KLHL18, KLHL21, KLHL26, KLHL29, KMO, KPNA1, KPNA2, KPNA4, KRTCAP2, KTI12, LACTB, LAMC2, LARP1B, LARP4, LARP6, LATS2, LCP1, LCP2, LDHA, LDHC, LEMD3, LGALS1, LGALS3, LGALSL, LHFPL2, LHFPL6, LIF, LIMA1, LIMS1, LITAF, LLPH, LMCD1, LMNA, LMO4, LONRF1, LONRF3, LRCH1, LRFN5, LRIF1, LRP12, LRRC15, LRRC2, LRRC32, LRRC4, LRRC59, LRRC8B, LRRC8C, LRRFIP1, LRRFIP2, LSG1, LSMEM1, LST1, LUM, LXN, LY6K, LY96, LYAR, MAD2L1BP, MAFB, MAFF, MAFG, MAFK, MAGOH, MALT1, MAML1, MAMLD1, MAN1A1, MAP1LC3B, MAP1LC3B2, MAP2K1, MAP2K3, MAP3K2, MAP3K8, MAP4K4, MAP4K5, MAP7D1, MAPK6, MAPK8, MAPKAPK2, MAPRE1, MARCHF3, MARS2, MASTL, MAT2A, MB21D2, MBNL1, MCEMP1, MCL1, MCTP1, MCUB, MED13, MED26, MED31, MEDAG, MEMO1, METAP2, METRNL, MEX3C, MEX3D, MFAP5, MFHAS1, MFSD2A, MGP, MGST1, MICALL1, MICALL2, MICOS10, MIDEAS, MIMS1, MIS12, MLF1, MLLT11, MMP1, MMP10, MMP19, MMP2, MMP9, MN1, MORC3, MRAS, MRPL32, MRPL33, MRPL36, MRPL44, MRPL47, MRPL50, MRPS6, MSANTD3, MSC, MSN, MSR1, MSX1, MSX2, MT-ATP8, MT-CO2, MT-ND1, MT-ND2, MT-ND3, MT-ND4L, MT-ND6, MT1A, MT1E, MT1F, MT1G, MT1H, MT1M, MT1X, MT2A, MTHFD1L, MTHFD2, MTHFD2L, MTRR, MUC12, MX2, MXD1, MXRA5, MXRA7, MYADM, MYC, MYEOV, MYLIP, MYO1B, MYO1E, NAA15, NAA20, NAA25, NAA50, NABP1, NACA, NACA2, NAF1, NAMPT, NCALD, NCEH1, NCF2, NCOA7, NCOR2, NDRG1, NDUFA1, NDUFA6, NDUFAF2, NDUFAF4, NDUFB1, NDUFS5, NECTIN1, NEGR1, NEK10, NFATC1, NFATC2, NFE2L2, NFIL3, NFKB1, NFKB2, NFKBIA, NFKBIB, NFKBIE, NGDN, NGF, NGFR, NHSL2, NIFK, NINJ1, NIP7, NKX3-1, NMB, NME1, NME2, NNMT, NOAZFP, NOL10, NOLC1, NOP16, NOP2, NOP56, NOP58, NPC2, NPIPA5, NPM1, NPTN, NR4A1, NR4A2, NR4A3, NRIP1, NRP2, NSMAF, NSUN2, NUCLEOLIN, NUDT4, NUFIP2, NUMB, NUMBL, NUP153, NUP58, NUP98, NXT1, OAF, OLR1, OMD, OSBPL3, OSER1, OSGIN1, OSM, OSMR, OST4, OTUD4, PABPC1, PABPC4, PAK1IP1, PAK2, PAM, PANX1, PAPPA, PAPSS2, PAQR3, PARP16, PCBP1, PCGF5, PCNX1, PDCD5, PDE10A, PDE12, PDE4B, PDE7A, PDE8A, PDLIM3, PDLIM4, PDLIM5, PDPN, PEA15, PEAK1, PELI1, PENK, PER2, PET100, PFDN2, PFDN5, PFKFB3, PFKP, PGAP1, PGD, PGM3, PHACTR1, PHF10, PHF23, PHLDA1, PHLDA2, PHLDB2, PHLPP2, PI3, PI4K2A, PICALM, PIM1, PIM3, PIP5K1A, PITPNA, PITPNB, PLA2G2A, PLA2G2C, PLA2G5, PLAT, PLAU, PLAUR, PLEK, PLEKHA4, PLEKHB2, PLEKHM2, PLIN2, PLK2, PLOD2, PLSCR1, PNO1, PNP, PNPLA8, PNRC1, PNRC2, POGK, POLE3, POLR1C, POLR1F, POLR2L, POMP, POU2F3, PPA1, PPAT, PPIA, PPIF, PPP1R15A, PPP1R15B, PPP1R18, PPP2CA, PPP2CB, PPP3CC, PPP3R1, PPP4R2, PPRC1, PPTC7, PRDM2, PRDX1, PRICKLE2, PRKCA, PRNP, PROK2, PRR5L, PRR9, PRRX2, PRXL2C, PSEN1, PSENEN, PSMA2, PSMA3, PSMD12, PSMD14, PSME2, PSME4, PSMG1, PTBP1, PTGDS, PTGER3, PTGS2, PTHLH, PTMA, PTP4A1, PTPN1, PTPN12, PTPRC, PTPRE, PTRH2, PTS, PTX3, PXDC1, PYGO1, QTRT2, RAB11FIP5, RAB21, RAB23, RAB27A, RAB35, RAB39B, RAB7A, RABGEF1, RABGGTB, RALGAPA1, RAMAC, RAN, RANBP2, RAP1B, RAPH1, RASAL2, RASD2, RASGEF1B, RASSF5, RBBP6, RBBP8, RBM15, RBM7, RBM8A, RCAN1, RCC1, RCC2, RCL1, RCOR1, RCSD1, RDH10, REEP5, REL, RELB, RELT, RFX2, RGCC, RGS2, RGS4, RHEB, RHOC, RHOU, RIPK2, RIT1, RLF, RLIG1, RND3, RNF11, RNF138, RNF139, RNF149, RNF19B, RNF217, ROMO1, RORB, RP2, RPF2, RPL11, RPL12, RPL14, RPL21, RPL22, RPL22L1, RPL23, RPL23A, RPL24, RPL26, RPL27, RPL30, RPL31, RPL32, RPL34, RPL35, RPL35A, RPL36, RPL36A, RPL36AL, RPL37, RPL37A, RPL38, RPL39, RPL41, RPL9, RPLP2, RPS10, RPS13, RPS15A, RPS16, RPS17, RPS20, RPS21, RPS24, RPS25, RPS26, RPS27, RPS27A, RPS27L, RPS28, RPS29, RPS4Y1, RPS6KA3, RPSA2, RRAD, RRAGC, RRAS2, RRN3, RRP15, RRS1, RSPO3, RTN4, RUBCNL, RUNX1, RYBP, S100A10, S100A11, S100A12, S100A13, S100A16, S100A3, S100A4, S100A6, S100A8, S100A9, S100P, S1PR3, SACK1G, SACS, SAMD11, SAMD4A, SAMD8, SAMSN1, SAP18, SAR1A, SASH1, SAT1, SBDS, SBSN, SCAF4, SCG2, SCHIP1, SCML1, SCRG1, SCYL2, SDC4, SDCBP, SDE2, SEC24A, SEC61B, SEC61G, SEH1L, SELENOI, SELENOK, SELENOM, SELENOT, SEMA4A, SERBP1, SERF2, SERPINB1, SERPINB2, SERPINB8, SERPINB9, SERPINE1, SERPINF1, SERPING1, SERTAD1, SERTAD2, SF1, SFMBT2, SFPQ, SFRP4, SGK1, SGMS2, SH3BGRL3, SH3BP4, SH3RF1, SHB, SHE, SHQ1, SIAH1, SIK3, SIPA1L2, SIRT1, SKIL, SKP1, SLC12A8, SLC13A4, SLC16A1, SLC16A7, SLC17A7, SLC19A2, SLC20A1, SLC20A2, SLC22A3, SLC25A25, SLC25A32, SLC25A33, SLC25A44, SLC25A5, SLC25A53, SLC2A3, SLC30A1, SLC35F2, SLC35G2, SLC38A2, SLC39A14, SLC3A2, SLC41A1, SLC41A2, SLC44A3, SLC49A3, SLC4A7, SLC6A6, SLC7A1, SLC7A2, SLC7A5, SLC9B2, SLIRP, SLK, SMAD7, SMCR8, SMG1, SMIM13, SMIM3, SMN1, SNAP25, SNAPC1, SNED1, SNN, SNRPB, SNRPD1, SNRPF, SNRPG, SNU13, SNX25, SNX9, SOCS2, SOCS3, SOCS4, SOD1, SOD2, SOD3, SON, SOS2, SOX4, SOX8, SPA17, SPAG9, SPARCL1, SPATA13, SPDYA, SPHK1, SPIRE1, SPON2, SPRY2, SPSB1, SPTSSA, SPTY2D1, SQSTM1, SRGAP1, SRGN, SRP19, SRPX, SS18L2, SSTR2, ST3GAL1, ST7, STAT3, STEAP1, STING1, STIP1, STK17A, STK17B, STK40, STRAP, STRN3, STX11, STX3, STX4, SUB1, SUSD6, SYNJ2, SYT7, TAC1, TAF13, TAF1D, TAF4B, TAFA5, TAGAP, TAGLN2, TANK, TAP1, TASOR2, TBC1D15, TBCA, TCEAL7, TCEAL9, TCP1, TEAD4, TENT5A, TES, TET3, TEX10, TEX26, TFAM, TFB2M, TFDP1, TFPI, TFPI2, TFRC, TGFB2, TGIF1, THAP2, THBD, THBS1, THBS2, THY1, TICAM1, TIFA, TIGAR, TIMM10, TIMM17A, TIMM8A, TIMP1, TIMP2, TIPARP, TJP2, TLE1, TLE3, TLE4, TLNRD1, TM4SF1, TMA7, TMED5, TMEM100, TMEM165, TMEM176B, TMEM217, TMEM233, TMEM70, TMEM88, TMSB10, TMSB4X, TMTC1, TNC, TNF, TNFAIP2, TNFAIP3, TNFAIP6, TNFAIP8, TNFRSF10B, TNFRSF12A, TNFRSF8, TNFRSF9, TNFSF14, TNFSF15, TNFSF4, TNFSF9, TOB2, TOMM5, TOMM7, TOP1, TP53BP2, TP53INP2, TPBG, TPM4, TPPP3, TPT1, TRAF1, TRAF3, TREM1, TRH, TRIB1, TRIM8, TRIML2, TRIP12, TRMT10C, TSC22D2, TSLP, TTC32, TUBA1C, TUBB2A, TUBB6, TWIST1, TWIST2, TXLNG, TXN, TXNL4B, TXNRD1, TYROBP, UAP1, UBA52, UBAP1, UBASH3B, UBC, UBD, UBE2A, UBE2B, UBE2D1, UBE2D3, UBE2H, UBE2J1, UBE2L3, UBE2N, UBE2V1, UBIAD1, UBL3, UBL5, UBQLN1, UBTD2, UCHL3, UCK2, UFM1, UGCG, UGDH, UGP2, UPP1, UQCC5, UQCRB, UQCRH, UQCRHL, URB2, USP10, USP12, USP15, USP3, USP36, USP38, USP6NL, USP7, USP9Y, UTP11, UTP15, UTP18, UTP23, UTP3, UTP4, VASN, VASP, VCAM1, VCL, VCPIP1, VCPKMT, VDR, VEGFA, VEGFC, VGLL3, VIM, VKORC1, VMA21, VMP1, VNN2, WAC, WAPL, WARS1, WDR26, WDR43, WNK1, WNT2, WNT9A, WT1, WTAP, WWTR1, XBP1, XCL1, XIRP1, XPR1, XYLT1, YARS1, YBX1, YBX3, YES1, YOD1, YPEL2, YRDC, YTHDF2, YTHDF3, YWHAG, YWHAZ, YY1AP1, ZBTB1, ZBTB2, ZBTB21, ZBTB43, ZBTB7A, ZC3H12A, ZC3H12C, ZC3HAV1, ZCCHC10, ZCCHC2, ZDBF2, ZEB2, ZFAND2A, ZFAND3, ZFAND5, ZFC3H1, ZFP36, ZFP36L1, ZFP91, ZFPM2, ZFY, ZHX2, ZMYM2, ZNF121, ZNF143, ZNF267, ZNF35, ZNF385A, ZNF469, ZNF503, ZNF593, ZNF622, ZNF654, ZNF655, ZNF669, ZNF670, ZNF676, ZNF703, ZNF800, ZNF846, ZNFX1, ZNRF2, ZPR1, ZSWIM4, ZSWIM6

Column: lnac037_suppl_Supplementary_Table_S3.xlsx-scMarker-Mesothelial_cell_ITLN1_high
Genes (1927): AADAC, AAMDC, ABCA5, ABCA8, ABHD14B, ABLIM1, ABO, ABRACL, ACAA2, ACADM, ACAT1, ACO2, ACOT9, ACOX1, ACSL1, ACSL4, ACSL5, ACTB, ACTG1, ACTN1, ACTN4, ACTR2, ACTR3, ADAM10, ADAM15, ADAM9, ADAMTS3, ADAMTSL4, ADAR, ADD3, ADGRD1, ADGRG6, ADH1B, ADH1C, ADH5, ADI1, ADIPOR1, ADIRF, ADNP, AFDN, AFF1, AFG3L2, AGFG2, AGPAT1, AHCY, AHCYL1, AHNAK, AHR, AIG1, AIMP1, AK3, AK4, AKAP9, AKR1A1, AKT1, ALAD, ALDH1A2, ALDH1A3, ALDH3A2, ALDH3B1, ALDH6A1, ALDOA, ALKBH7, ALOX15, ALOX5AP, AMD1, AMFR, AMMECR1, AMOTL2, ANAPC16, ANGPTL2, ANKRD12, ANKRD33B, ANP32B, ANTXR1, ANXA1, ANXA11, ANXA3, ANXA4, ANXA7, ANXA8, ANXA8L1, ANXA9, AOX1, AP1G2, AP1M2, AP2B1, AP3M1, APEH, APEX1, APH1A, API5, APLP2, APOBEC3C, APOL1, APOL2, APRT, AQP1, AQP9, ARCN1, AREG, ARGLU1, ARHGAP18, ARHGAP23, ARHGAP44, ARHGAP5, ARHGAP6, ARHGDIA, ARHGEF12, ARHGEF3, ARID5B, ARL2, ARL2BP, ARL6IP5, ARL8A, ARMC10, ARMC8, ARNT, ARPC1A, ARPC1B, ARPC3, ARPC4, ARPC5, ARPP19, ARRB2, ARRDC4, ASAH1, ASH2L, ASPH, ASPHD1, ASS1, ATF7IP2, ATIC, ATL3, ATOSA, ATP11A, ATP13A3, ATP1A1, ATP1B1, ATP2A2, ATP2B1, ATP2B4, ATP2C1, ATP5F1A, ATP5F1B, ATP5F1C, ATP5F1D, ATP5F1E, ATP5MC1, ATP5MC2, ATP5ME, ATP5MF, ATP5MJ, ATP5PB, ATP5PD, ATP5PF, ATP6AP2, ATP6V0B, ATP6V0E1, ATP6V1A, ATP6V1C1, ATP6V1D, ATPAF1, ATRX, ATXN10, AURKAIP1, AZI2, AZIN1, B2M, B4GALT1, B4GALT4, B4GALT5, BAG6, BAIAP2, BANF1, BBS2, BCAM, BCAP31, BCAR3, BCAT2, BCHE, BCL2A1, BCO2, BDH2, BECN1, BEX2, BICC1, BICDL1, BIVM, BKGD, BLOC1S1, BLTP1, BLVRA, BLVRB, BMP3, BNC1, BNC2, BNIP2, BOD1L1, BPTF, BRD2, BRI3, BRPF3, BSDC1, BSG, BST1, BTF3L4, BTN3A2, BTN3A3, BUD23, BZW1, C12orf57, C12orf75, C19orf33, C1GALT1, C1QTNF1, C1R, C1RL, C1S, C1orf198, C2, C3, C5AR1, C6orf62, CA11, CA9, CACUL1, CALB2, CALCOCO1, CALCOCO2, CALD1, CALR, CAMK2D, CAMP, CAMSAP2, CAND1, CANX, CAP1, CAPG, CAPN2, CAPNS1, CAPRIN1, CAPZA1, CAPZA2, CARD16, CARHSP1, CARMIL1, CARNS1, CASP1, CASP4, CAST, CAV1, CAV2, CAVIN1, CAVIN2, CCAR1, CCDC25, CCDC50, CCDC6, CCDC80, CCDC85C, CCN1, CCN2, CCND2, CCND3, CCNDBP1, CCNG1, CCNG2, CCNI, CCNY, CCNYL1, CCT3, CCT4, CCT5, CCT6A, CD109, CD151, CD164, CD200, CD34, CD46, CD47, CD55, CD59, CD81, CD9, CDC16, CDC42, CDC42EP1, CDC42SE1, CDC50A, CDCA7L, CDK14, CDK2AP2, CDK5RAP2, CDK5RAP3, CDK7, CDK9, CDON, CDV3, CEBPB, CEBPD, CELF1, CELF2, CERK, CERS2, CETN2, CFAP36, CFAP68, CFB, CFD, CFH, CFI, CFL2, CFLAR, CGGBP1, CGN, CHCHD1, CHI3L1, CHMP2A, CHMP3, CHP1, CHRDL1, CHTF8, CIAO2A, CIRSR, CISD1, CITED2, CKMT1B, CLDN1, CLDN11, CLDN15, CLIC1, CLIC3, CLIC4, CLIC5, CLIP1, CLIP4, CLNS1A, CLOCK, CLSTN1, CLTA, CLTB, CLTC, CLU, CMAS, CMBL, CMPK1, CMTM2, CNIH1, CNOT12, CNOT7, COA3, COA4, COBL, COBLL1, COL18A1, COL4A5, COL8A1, COLEC12, COMMD1, COMMD4, COMMD6, COPA, COPZ1, COQ4, COQ8A, COX14, COX17, COX4I1, COX5B, COX6B1, COX7A2L, COX7B, COX7C, COX8A, COXFA4, CPA4, CPB1, CPD, CPE, CPEB4, CPNE3, CPVL, CREB5, CREBL2, CREG1, CRIM1, CRIP1, CRIP2, CRK, CRLS1, CRTAP, CS, CSDE1, CSF3R, CSGALNACT1, CSRP1, CST3, CST6, CTBP1, CTDNEP1, CTDSP1, CTDSP2, CTDSPL, CTNNA1, CTNNB1, CTNND1, CTSD, CTSF, CTTN, CUL3, CUL4B, CUL5, CUTA, CUX1, CXADR, CXCL16, CXCL6, CXCR2, CYB5A, CYBRD1, CYFIP1, CYP27A1, CYP2U1, CYP4B1, CYRIB, CYSTM1, DAAM1, DAB2, DAD1, DAP, DAPK1, DARS1, DAZAP1, DAZAP2, DCAF6, DCBLD2, DCTPP1, DCUN1D4, DCXR, DDB1, DDIT3, DDR1, DDT, DDX1, DDX17, DDX18, DDX3X, DDX3Y, DDX42, DECR2, DEFA3, DEFA4, DEK, DERL1, DGLUCY, DHCR24, DHCR7, DHX15, DHX30, DIAPH1, DISP1, DLG1, DLST, DMKN, DMTF1, DNAJA2, DNAJC10, DNAJC22, DNAJC3, DNPH1, DOCK5, DOCK9, DPP4, DPY19L1, DPYD, DPYSL2, DRC11, DRC12, DSC2, DSC3, DSE, DSG2, DSP, DTNA, DTX3L, DUSP1, DUSP23, DUSP3, DUT, DYNC1LI2, DYNLL1, DYNLRB1, EBNA1BP2, EBPL, ECHDC2, ECHS1, ECM2, ECPAS, EDEM2, EDF1, EEF1A1, EEF1B2, EEF1D, EEF2, EEF2K, EEIG1, EFCAB14, EFEMP1, EFHC1, EFNA5, EFNB3, EGLN1, EI24, EID1, EIF1AY, EIF2A, EIF2AK1, EIF2AK2, EIF2AK4, EIF2S3, EIF3A, EIF3B, EIF3D, EIF3E, EIF3F, EIF3G, EIF3H, EIF3I, EIF3K, EIF3M, EIF4A2, EIF4B, EIF4EBP1, EIF4EBP2, EIF4G2, EIF5, EIF5B, ELAVL1, ELOVL1, EMB, EMC3, ENO1, ENOSF1, ENSA, ENY2, EPB41L4B, EPHA2, EPHB6, EPRS1, EPS15, EPS8, EPS8L1, EPSTI1, ERAP1, ERAP2, ERBIN, ERGIC1, ERGIC3, ERLIN2, ERMP1, ERP29, ERP44, ESF1, ESYT1, ETFB, EVA1C, EXOC1, EZR, FAM107B, FAM110C, FAM120A, FAM153A, FAM162A, FAM177A1, FAM20B, FAM221A, FAM3C, FAS, FAXDC2, FBL, FBXL5, FBXO2, FBXO25, FBXW11, FCGR3B, FCMR, FEZ2, FGD4, FGF1, FGFR1OP2, FHIP2A, FIGN, FIS1, FKBP11, FKBP1A, FKBP2, FKBP4, FKBP5, FLOT1, FLOT2, FLRT2, FLRT3, FMR1, FNDC3A, FNDC3B, FNTA, FOSL2, FOXO1, FOXO3, FOXP1, FPR1, FRAS1, FRMD4B, FSTL1, FUBP1, FUCA1, FUCA2, FUNDC2, FXR1, FXYD5, FZD1, FZD6, G3BP1, G3BP2, GAB1, GALNT1, GALNT18, GALNT9, GANAB, GAS1, GAS6, GATA6, GBP1, GBP2, GBP3, GCA, GCNT1, GDE1, GDI2, GFPT2, GFRA1, GGNBP2, GHR, GJA1, GLO1, GLOD4, GLS, GLUL, GMFB, GMFG, GNAI2, GNAQ, GNAS, GNB1, GNB2, GNG11, GNG12, GNS, GOLGA4, GOLGA8B, GOLGB1, GOLM1, GOLM2, GOLPH3L, GPAA1, GPBP1L1, GPI, GPM6A, GPNMB, GPX1, GSDME, GSTK1, GSTM3, GTF2H5, GTF3A, GYPC, H6PD, HACD2, HACL2, HADHA, HADHB, HBEGF, HCFC1R1, HDDC2, HDGF, HDLBP, HEATR5A, HEBP1, HEG1, HELZ, HERPUD1, HEXIM1, HIBADH, HIF1A, HIGD2A, HINT1, HIPK3, HLA-A, HLA-B, HLA-C, HLA-E, HLA-F, HLX, HM13, HMCES, HNRNPA3, HNRNPAB, HNRNPD, HNRNPF, HNRNPH1, HNRNPH2, HNRNPL, HNRNPLL, HNRNPM, HNRNPU, HNRNPUL1, HP, HP1BP3, HPCAL1, HPR, HPSE, HSBP1L1, HSD17B11, HSD17B12, HSD17B4, HSD17B6, HSP90AA1, HSP90B1, HSPA5, HSPB1, HSPB7, HTRA1, IARS2, IBTK, ICE2, ID2, ID4, IER5, IFI16, IFI27, IFI27L2, IFI35, IFI6, IFIT1, IFITM1, IFITM2, IFITM3, IFNAR1, IFT25, IGBP1, IGFBP5, IL13RA1, IL15, IL16, IL18, IL4R, IL6R, IL6ST, ILF3, IMP4, IMPA1, IMPDH2, INF2, INMT, INTS10, INTS6, IPO5, IPO7, IQGAP1, IRAK3, IRS2, ISOC2, ITGA3, ITGB4, ITGB8, ITLN1, ITLN2, ITM2B, ITPA, ITPRID2, ITSN1, IVNS1ABP, JAGN1, JAK2, JOSD1, JTB, KARS1, KAT2B, KCNA4, KCNB1, KCNT2, KCTD2, KCTD3, KDELR1, KDM1B, KDR, KDSR, KGD4, KHDRBS1, KIAA1191, KIDINS220, KIF1C, KIF21A, KIF22, KIF3B, KLF13, KLF5, KLF6, KLF9, KLK10, KLK11, KLK5, KLK7, KPNA6, KPNB1, KREMEN1, KRT10, KRT18, KRT19, KRT5, KRT7, KRT8, KRTCAP2, KTN1, LAMA3, LAMA4, LAMB1, LAMP1, LAMTOR2, LAMTOR4, LAMTOR5, LAP3, LAPTM5, LARP1, LARS1, LASP1, LATS2, LCN2, LCP1, LEPROT, LEPROTL1, LETMD1, LGALS2, LGALS3BP, LGALS8, LIMA1, LIMCH1, LIN7C, LMAN1, LMAN2, LMBRD1, LMO4, LMO7, LNX1, LONP2, LPIN1, LRP10, LRP11, LRP2, LRPPRC, LRRC1, LRRFIP1, LRRN4, LSAMP, LSM14A, LSM3, LSM5, LSR, LST1, LTA4H, LTAP1, LTBR, LTF, LUC7L3, LXN, LY6E, LYPD6, LYPLA1, LYZ, MACF1, MACROH2A1, MAGT1, MAL2, MAN1C1, MAOA, MAP1B, MAP2, MAP3K7, MAP4, MAP4K4, MAPK1, MAPK1IP1L, MAPK3, MAPKAP1, MARCHF6, MARF1, MARK3, MARVELD1, MAST4, MATR3, MBD2, MBNL1, MBNL3, MBP, MCCC2, MCFD2, MCL1, MCMBP, MCRIP1, MCUB, MDH1, MDM2, MED13L, MED29, MEDAG, MEF2A, MEGF9, MEIS2, MET, METTL5, METTL9, MFAP5, MFSD1, MFSD2A, MGARP, MGAT4B, MGAT4C, MGMT, MGST1, MIB1, MICAL2, MICOS13, MICU2, MIEN1, MIF, MIMS2, MINDY2, MKKS, MKNK2, MLEC, MLLT6, MMAB, MMADHC, MMP24, MMP24OS, MNDA, MOB1A, MON2, MORF4L2, MORN2, MOSPD2, MPHOSPH8, MRFAP1, MRPL24, MRPL27, MRPL33, MRPL45, MRPL51, MRPL52, MRPL54, MRPL57, MRPS16, MRPS18C, MRPS21, MRPS23, MRPS25, MRPS27, MRPS33, MSI2, MSL1, MSLN, MSMO1, MSN, MST1, MT-ATP6, MT-CO2, MT-ND1, MT-ND2, MT-ND3, MT-ND4, MT-ND5, MT1A, MT1E, MT1F, MT1M, MT1X, MT2A, MTDH, MTIF3, MTLN, MTMR12, MTPN, MUC16, MVP, MX1, MXI1, MYH9, MYL12A, MYL12B, MYL6, MYO1C, MYO1D, MYO5B, MYO9A, MYRF, MZT2A, MZT2B, N4BP2L2, NAA38, NAA50, NABP1, NACA, NAMPT, NAP1L1, NAPEPLD, NARS1, NAXE, NBN, NBR1, NCBP2, NCKAP1, NCOA4, NDFIP2, NDN, NDRG1, NDUFA1, NDUFA10, NDUFA2, NDUFA3, NDUFA5, NDUFAF8, NDUFB1, NDUFB2, NDUFB3, NDUFB5, NDUFB6, NDUFB7, NDUFB9, NDUFC1, NDUFC2, NDUFS3, NDUFS5, NDUFS6, NDUFV1, NEBL, NECAB1, NECTIN2, NEK7, NEMF, NENF, NEO1, NEXN, NFATC2IP, NFE2L1, NFE2L2, NFIA, NFIB, NFIC, NFKBIZ, NFYB, NHERF1, NHERF4, NHP2, NHSL1, NHSL3, NIPSNAP2, NIT2, NME1, NMI, NMRK1, NNMT, NNT, NOAZFP, NOC3L, NONO, NOP53, NPC2, NPDC1, NPEPPS, NPNT, NPY1R, NQO1, NRDC, NSA2, NSD3, NSG1, NSMCE1, NSRP1, NTNG1, NUCB1, NUCB2, NUCKS1, NUCLEOLIN, NUDCD1, NUDT2, NUDT21, NUDT5, NUS1, NXF1, OAS1, OAT, OBSL1, OCIAD1, OCIAD2, ODC1, OGA, OGFRL1, OGN, OGT, OLA1, OMD, OPTN, ORMDL2, ORMDL3, OS9, OSGIN2, OSMR, OSR1, OXA1L, P4HB, P4HTM, PABPC1, PABPC4, PABPN1, PAFAH1B2, PAICS, PAK2, PAPSS1, PAPSS2, PARD6B, PARP1, PARP14, PARP8, PARP9, PATJ, PAWR, PBX1, PCBD1, PCBP1, PCBP2, PCK1, PCM1, PCMTD1, PCMTD2, PCNA, PCNP, PCOLCE2, PCYOX1, PDCD2, PDCD4, PDCD5, PDCD6IP, PDGFC, PDGFD, PDIA3, PDIA4, PDIA6, PDLIM1, PDLIM5, PDPN, PDS5A, PDZD2, PDZK1IP1, PEBP1, PEF1, PER1, PERP, PET100, PEX5L, PFKM, PGK1, PGM2, PGRMC1, PGRMC2, PHACTR1, PHB1, PHB2, PHC2, PHC3, PHF20L1, PHGDH, PHKB, PHPT1, PHYHIP, PHYKPL, PIAS1, PIK3R1, PJA2, PKD2, PKHD1L1, PKM, PKP2, PLA2G12A, PLA2G2A, PLAAT3, PLAAT4, PLAAT5, PLCL1, PLEKHA1, PLEKHA2, PLEKHA7, PLIN2, PLLP, PLOD2, PLP2, PLPBP, PLSCR1, PLSCR4, PLXNA4, PLXNB1, PLXNB2, PM20D2, PMAIP1, PMF1, PMPCB, PMVK, PNISR, PODXL, POGZ, POLD2, POLR1D, POLR2H, POLR2I, POLR2L, PON2, POP5, PPA1, PPCS, PPDPF, PPIL1, PPL, PPP1CA, PPP1CB, PPP1CC, PPP1R13L, PPP1R14B, PPP1R21, PPP2CB, PPP2R2B, PPP2R5C, PPP2R5E, PPP3CA, PPP3CB, PPP4R1, PPP4R2, PPP4R3B, PPP6C, PPP6R3, PRDX3, PRDX5, PRDX6, PRELID3B, PREPL, PRG4, PRKAR1A, PRKAR2A, PRKCI, PRKCSH, PRKD1, PRKDC, PRNP, PROCR, PROS1, PRPF19, PRPF8, PRR13, PRR15, PRR15L, PRRC2C, PRSS23, PSAP, PSIP1, PSMA5, PSMB3, PSMB4, PSMB8, PSMB9, PSMC5, PSME1, PSME2, PTCD3, PTEN, PTGDS, PTGER3, PTGES3, PTGIS, PTGS1, PTK2B, PTMA, PTMS, PTOV1, PTP4A2, PTPA, PTPN11, PTPN12, PTPN13, PTPN14, PTPN18, PTPN2, PTPRF, PTPRQ, PTPRZ1, PTTG1IP, PUM1, PUM2, PURA, PWWP3B, PXN, PXYLP1, PYGL, PYURF, QKI, QPRT, QSER1, RAB10, RAB11FIP1, RAB13, RAB14, RAB1B, RAB27A, RAB31, RAB32, RAB5B, RAB6A, RABGGTB, RAC1, RACK1, RAD21, RAD23B, RAD50, RAET1E, RAF1, RAP1A, RAP2C, RARRES1, RARRES2, RASSF3, RASSF7, RASSF8, RBBP4, RBCK1, RBIS, RBL2, RBM26, RBM3, RBM39, RBM47, RBMS1, RBP4, RBP7, RBX1, RCC1, RCHY1, RCN1, RDX, REC8, REEP1, RERG, RESF1, RETREG1, RETREG2, RGL1, RGS16, RHOA, RHOU, RIPOR2, RMND5A, RNASET2, RNF10, RNF103, RNF13, RNF130, RNF187, RNF24, RNF41, RNH1, ROBO3, ROCK1, ROMO1, ROR1, ROR2, RPA3, RPL10, RPL10A, RPL11, RPL12, RPL13, RPL13A, RPL14, RPL18, RPL18A, RPL19, RPL21, RPL22, RPL23, RPL26, RPL28, RPL29, RPL3, RPL31, RPL32, RPL34, RPL35, RPL36, RPL36AL, RPL37, RPL37A, RPL4, RPL41, RPL5, RPL6, RPL7, RPL7A, RPL7L1, RPL8, RPL9, RPLP0, RPLP1, RPLP2, RPN1, RPN2, RPS11, RPS12, RPS13, RPS16, RPS17, RPS18, RPS2, RPS20, RPS21, RPS23, RPS24, RPS25, RPS27A, RPS27L, RPS28, RPS29, RPS3, RPS4X, RPS4Y1, RPS5, RPS6, RPS6KA2, RPS6KA3, RPS8, RPS9, RPSA, RPSA2, RRAS2, RSL1D1, RSPH3, RSPO1, RSRP1, RTN3, RTN4, S100A10, S100A12, S100A16, S100A6, S100A8, S100A9, S100P, SAMHD1, SAMSN1, SARAF, SAT1, SCAND1, SCARA3, SCCPDH, SCEL, SCOC, SCP2, SDC4, SDCCAG8, SDF2L1, SDHD, SEC11A, SEC11C, SEC23B, SEC24B, SEC31A, SEC63, SEL1L, SELENBP1, SELENOF, SELENOT, SELL, SEMA3B, SEMA3C, SEMA5A, SENP6, SERBP1, SERINC1, SERINC3, SERP1, SERPINB1, SERPINB6, SERPING1, SERTM1, SET, SEZ6L2, SF1, SF3B1, SF3B5, SFPQ, SFT2D1, SFT2D2, SFXN4, SGK1, SGMS2, SH3BP4, SH3GLB1, SH3GLB2, SHFL, SHISA5, SHTN1, SIAE, SIRPA, SKAP2, SKIC3, SLBP, SLC16A1, SLC16A7, SLC18B1, SLC20A1, SLC25A23, SLC25A24, SLC25A3, SLC25A46, SLC25A6, SLC28A3, SLC2A4RG, SLC30A5, SLC30A9, SLC33A1, SLC35A3, SLC35F5, SLC38A2, SLC39A1, SLC39A10, SLC39A8, SLC41A2, SLC44A1, SLC48A1, SLC4A4, SLC66A3, SLC71A2, SLC7A2, SLC7A7, SLC7A8, SLC9D1, SLCO3A1, SLFN11, SLFN5, SLIRP, SLIT3, SLPI, SLU7, SMAD2, SMAD4, SMAP2, SMARCA2, SMARCD2, SMARCE1, SMC4, SMDT1, SMG1, SMIM19, SMIM26, SMIM7, SMOC2, SMPD3, SMYD2, SNAP23, SNCA, SNCG, SND1, SNX1, SNX14, SNX2, SNX24, SORBS2, SORL1, SOS2, SOX6, SP100, SP3, SPATS2L, SPCS2, SPCS3, SPEG, SPG11, SPG21, SPPL2A, SPRR2F, SPRY1, SPTAN1, SPTBN1, SQOR, SQSTM1, SREK1, SREK1IP1, SRGN, SRP72, SRRM2, SRSF1, SRSF11, SRSF2, SRSF3, SRSF5, SRSF6, SRSF7, SRSF9, SSBP1, SSR1, SSR4, SSU72, SSX2IP, ST13, ST3GAL1, ST3GAL5, ST6GAL1, STAG2, STARD7, STAT1, STAT2, STAT3, STAT6, STEAP1, STEAP2, STK24, STK26, STMN3, STMP1, STOML2, STRN3, STT3B, STUB1, STX16, STX2, STX7, STX8, STXBP2, STXBP3, SUCLG2, SUCO, SULF1, SUMF2, SUMO3, SUN1, SUN2, SURF4, SUSD3, SUSD6, SUZ12, SVEP1, SVIP, SYNCRIP, SYNE1, SYNE2, SYPL1, SYS1, TACC1, TAF15, TAF1D, TAGLN2, TALDO1, TANK, TAPBP, TARDBP, TASOR, TAX1BP1, TBC1D2B, TBC1D5, TBL1XR1, TCAIM, TCEA3, TCEAL1, TCEAL2, TCEAL3, TCEAL4, TCTN1, TEAD1, TENT5C, TEX2, TEX261, TFE3, TFG, TFPI2, TFRC, TGFBR2, TGM1, TGM2, TGOLN2, THOC7, THRAP3, THUMPD1, TIAL1, TIMM9, TIMP1, TJP1, TJP2, TLE1, TLE5, TLN1, TM4SF1, TM7SF3, TM9SF2, TM9SF3, TMBIM4, TMBIM6, TMCO1, TMED10, TMED2, TMED4, TMED5, TMED7, TMEM106B, TMEM106C, TMEM123, TMEM141, TMEM147, TMEM14A, TMEM14B, TMEM14C, TMEM151A, TMEM160, TMEM165, TMEM176A, TMEM176B, TMEM205, TMEM208, TMEM219, TMEM230, TMEM245, TMEM248, TMEM255A, TMEM256, TMEM37, TMEM43, TMEM50A, TMEM50B, TMEM59, TMEM87B, TMEM8B, TMEM98, TMEM9B, TMOD1, TMOD3, TMSB10, TMSB4X, TMT1A, TMX1, TMX2, TMX3, TMX4, TNFAIP2, TNFAIP8, TNFRSF11B, TNFRSF1A, TNFSF14, TNNT1, TNPO1, TNRC6A, TNS3, TOB1, TOM1L1, TOMM20, TOMM7, TOMM70, TOR1AIP2, TP53, TP53INP1, TPBG, TPD52, TPM1, TPM2, TPM3, TPP1, TPR, TPT1, TRA2A, TRA2B, TRAF5, TRAM1, TRAPPC1, TRAPPC2L, TRIM22, TRIM28, TRIM33, TRIM44, TRIM56, TRIM69, TRIP12, TRIP6, TRIQK, TRIR, TRNP1, TRPM7, TSC22D3, TSPAN3, TSPAN31, TSPAN4, TSPO, TSPYL1, TSTD1, TTC3, TUBA1C, TUBB4B, TUFM, TUFT1, TXNDC17, TXNIP, TXNL4B, TXNRD1, UBA1, UBA2, UBA52, UBE2G2, UBE2K, UBE2L6, UBE2Q1, UBE2R2, UBE2Z, UBXN2B, UBXN4, UBXN6, UFC1, UFL1, UGP2, UHMK1, ULK2, UPK1B, UPK3B, UQCR10, UQCRB, UQCRC1, UQCRC2, UQCRFS1, UQCRQ, URI1, UROD, USO1, USP22, USP25, USP33, USP53, USP9X, UTRN, UXT, VAMP3, VAMP8, VAPA, VAT1, VAT1L, VEGFB, VEZF1, VGLL3, VIPR2, VLDLR, VMA21, VMA22, VPS13C, VPS26B, VPS29, VPS51, VSIG2, VSIR, VTI1B, WAC, WAPL, WASF2, WASF3, WASHC3, WBP1L, WDR1, WDR26, WDR6, WDR83OS, WFDC2, WIPF2, WNT2B, WT1, WWC1, WWC2, XAF1, XPO1, XRCC5, YBX1, YBX3, YIPF4, YME1L1, YTHDF2, YTHDF3, YWHAB, YWHAE, YWHAH, YWHAZ, YY1, ZBED11, ZBTB44, ZC3H11A, ZC3H14, ZCRB1, ZDHHC2, ZFAND6, ZFPM2, ZFR, ZMAT2, ZMPSTE24, ZMYND11, ZMYND8, ZNF106, ZNF217, ZNF24, ZNF277, ZNF32, ZNF33A, ZNF33B, ZNF395, ZNF655, ZNF664, ZSCAN31, ZYG11B, ZYX
